Paper: PMC11977642
Source: Rummagene, which extracts columns of genes from supplementary tables. Genes are given as human symbols even where the study used another organism, and not in the table's order.

Column: MOL2-19-1188-s003.docx-0-Genes
Genes (1017): ABCA1, ABCA8, ABCB1, ABCB9, ABCC12, ABCF3, ABCG1, ABHD1, ACAA1, ACAA2, ACADS, ACKR5, ACRV1, ACSL6, ACTR5, ACTRT2, ADAM17, ADAMTS17, ADAMTS2, ADAR, ADAT1, ADCY2, ADGRG6, ADIPOR2, ADORA1, AGAP3, AKAP11, AKTIP, ALAS1, ALDH1A1, ALG6, ALKBH5, ALKBH6, ALPL, AMD1, AMZ2, ANGPT1, ANGPT4, ANGPTL4, ANK2, ANKRD6, ANKRD7, ANP32E, AP1AR, AP3B2, APH1B, APOBR, APOL1, APPL2, ARC, ARF1, ARHGAP17, ARHGEF6, ARL13A, ARL2BP, ARL4A, ARL6IP1, ARMC2, ARMCX2, ARMCX6, ARNT2, ARV1, ASAP1, ASB14, ASB5, ASIC3, ASMTL, ATF5, ATF7, ATG12, ATG5, ATOSA, ATP23, ATP6AP2, ATP6V1C1, ATP6V1D, ATXN1, ATXN7, AVPI1, AVPR1A, B3GNT3, B4GALT4, BAIAP2L1, BANK1, BATF3, BCL11A, BCL6B, BCORL1, BCS1L, BEST4, BHMT, BIRC2, BIRC5, BLTP1, BMP15, BNC1, BPI, BPY2B, BRD9, BRIP1, BRIX1, BRPF1, BTAF1, BTBD1, C11orf58, C11orf68, C1QA, C1QTNF3, C1QTNF9, C20orf173, C21orf58, C22orf31, CA14, CABP5, CABP7, CABS1, CACNA1D, CADM1, CAMK2A, CAMK4, CAMKV, CAMLG, CAPN1, CAPN11, CAPN14, CAPNS2, CARHSP1, CASP14, CASP4, CASQ1, CBLL1, CBX4, CCDC82, CCL17, CCN5, CCNA1, CCND3, CCNJ, CCPG1, CCT8L2, CD28, CD300C, CD99L2, CDC14A, CDC16, CDC42SE2, CDC50A, CDCP1, CDH26, CDK11B, CDK15, CDK20, CDKN3, CDS1, CDV3, CDX4, CDY2A, CDYL, CEACAM1, CENPK, CENPL, CENPU, CEP15, CEP164, CEP70, CEP76, CERS5, CFAP36, CFAP410, CFAP45, CFP, CFTR, CGRRF1, CHCHD6, CHD8, CHI3L2, CHM, CHN1, CHPT1, CHRDL2, CHST11, CHST5, CHST7, CHSY1, CIAPIN1, CINP, CISD1, CITED1, CLCC1, CLDN12, CLDN23, CLGN, CLIC2, CLK2, CLPTM1, CLU, CMC2, CNFN, CNGA1, CNKSR1, CNN1, CNNM2, CNR2, COA8, COMMD3, COMMD8, COP1, COPS4, COPS6, COQ6, COQ7, COX5B, COX6A1, COXFA4L3, CPB1, CPNE5, CRELD2, CROT, CRYBB1, CRYBB2, CSRNP2, CSRNP3, CST2, CSTL1, CSTPP1, CTDSPL, CTNNB1, CTSB, CTSW, CTSZ, CXCL16, CXCL6, CXCR4, CYB5R3, CYP11A1, CYP21A2, CYP26A1, CYP27B1, CYP2W1, CYRIB, CYTH2, CYTH3, DAPK2, DBI, DCK, DCP1A, DCTN6, DDX24, DDX31, DDX54, DDX6, DECR1, DGCR6, DGKI, DHCR7, DHDH, DHFR2, DHRS1, DHRS9, DHX32, DHX8, DIDO1, DLD, DMKN, DMWD, DMXL2, DNAAF5, DNAJB4, DNAJB6, DNAJC10, DNAJC15, DNAJC21, DNMT3B, DOCK4, DPH2, DPP4, DPP7, DQX1, DRC11, DRC4, DTYMK, DUSP15, DUSP2, DUSP21, DYRK3, E2F6, EAF2, ECD, EDEM3, EEA1, EEIG1, EFCC1, EFHD2, EHD4, EHMT2, EIF1B, EIF2AK1, EIF2B2, EIF2B3, EIF2B5, EIF3L, EIF4ENIF1, EIF5A, EIF5A2, ELAVL3, ELL3, EML2, ENSA, EPHA4, EPO, ERC1, ERCC5, ERG, ERLIN2, ERN2, ERP29, FABP7, FAM135A, FAM174C, FAM216A, FAM89B, FAN1, FAP, FAS, FASTK, FBH1, FBP2, FBXL3, FBXL4, FBXO5, FBXO7, FCRL5, FEM1C, FEN1, FEV, FGF7, FGG, FHIP1B, FHIP2B, FIP1L1, FKBP8, FLT3, FOXI1, FOXP2, FPR3, FRS3, G3BP2, GAA, GALNT11, GALNT15, GALNT2, GARRE1, GATA5, GBP4, GBX2, GCSAM, GCSH, GEMIN8, GIMAP8, GINS1, GINS4, GLA, GLRX, GLS2, GMPS, GNAT1, GP2, GPATCH4, GPC5, GPN3, GPR171, GPR174, GPR176, GPR85, GPRIN2, GPS2, GRAMD1A, GRB10, GRB14, GREB1L, GTF2A2, GTF2H4, GTSF1, GYG2, GYPE, H1-0, H2AC16, H3-3B, H3C3, H3C4, H6PD, HACD4, HACL2, HADHA, HAGH, HAUS8, HAVCR2, HCFC2, HDAC4, HDAC8, HECTD1, HERC5, HIP1, HLA-A, HLA-DPA1, HLA-G, HLF, HMBOX1, HMCES, HOXA3, HOXD10, HOXD3, HPSE, HPSE2, HS2ST1, HS3ST2, HSPA14, HSPA5, HTR4, ICAM3, IDE, IDI2, IER2, IFIT2, IFNGR2, IFT27, IFT46, IFT56, IGF1R, IGFBP2, IGSF6, IK, IL11, IL11RA, IL2RB, ILRUN, INHA, INHBC, INSL3, INTS9, IRF7, ISG20, ISG20L2, ISOC1, ITGA3, ITGB5, ITIH3, IVNS1ABP, JADE1, JPT1, KATNAL1, KATNB1, KCNAB1, KCND3, KCNE2, KCNG1, KCNIP2, KCNJ3, KCNJ4, KCNK13, KCNK7, KCNK9, KCNMA1, KDM1A, KHDC4, KIAA1549L, KIF18A, KIF1B, KIFC3, KIR2DL5A, KIZ, KLF12, KLF2, KLHL1, KLHL25, KLHL32, KLHL40, KLK4, KMT2E, KNG1, KNL1, KPNA5, KRT17, KRT20, KRT25, KRT3, KRT36, KRT81, KRTAP1-3, KRTAP5-9, KRTAP9-3, KYNU, LACTB, LAMC1, LAMP1, LBX2, LCN15, LDLRAD4, LDOC1, LEMD3, LENG8, LHFPL6, LIN28A, LIN7B, LIN7C, LINGO1, LIPE, LPL, LRAT, LRIG3, LRP10, LRPPRC, LRRC25, LRRC36, LRRC59, LRRC8C, LRRK2, LRRN2, LRRN3, LSM2, LTC4S, LY6G6F, MAGEE2, MAL2, MALT1, MAMLD1, MANEA, MAP3K14, MAP3K3, MAPK12, MAPK15, MAPK3, MARCKS, MAST2, MCF2, MCOLN3, MDC1, MDH1, MED14, MED9, MEFV, MEGF10, MEGF11, MEGF6, METRN, MFAP5, MFSD1, MFSD12, MIER2, MIS18BP1, MLLT3, MLNR, MME, MMGT1, MMP14, MMP23B, MMP28, MNX1, MOB3A, MORC1, MROH9, MRPL10, MRPL20, MRPL3, MRPS2, MS4A5, MS4A7, MSH3, MTG2, MTHFD1L, MTHFSD, MTIF3, MTMR10, MTMR9, MTO1, MTRF1L, MTX2, MUC20, MVP, MYCBP2, MYCT1, MYH2, MYH3, MYL11, MYL6B, MYO7A, MYO9A, N4BP2L2, NACC1, NAP1L4, NAV1, NAXE, NDRG4, NDUFA10, NDUFAF7, NDUFB10, NDUFB9, NECTIN3, NEIL1, NEK4, NEUROG3, NFAM1, NFIA, NFKB1, NFYB, NHERF4, NKX6-2, NLRP7, NMNAT3, NNT, NOP53, NOTUM, NOX3, NPR2, NR2E1, NR5A1, NRBP1, NRL, NRSN1, NSG2, NSUN6, NUB1, NUDT4, NUPR1, NXF3, OBI1, OCIAD1, ODF1, OLAH, OLFM1, OLFM3, OMG, OPLAH, OPN4, OR10G3, OR13C4, OR2B3, OR4A47, OR4K14, OR4N2, OR51L1, OR5AK2, OR6A2, OR6B2, OR6V1, OR8B8, OSCAR, OSCP1, OTOR, OTUD4, P2RX6, P4HA1, PACSIN3, PAFAH1B3, PAGE5, PAICS, PAK3, PAMR1, PANK1, PAPPA2, PARP1, PATZ1, PAX1, PAX5, PBLD, PCDH19, PCDHB10, PCDHB2, PCDHB6, PCYT1A, PCYT2, PDCD2, PDCD5, PDE3A, PDE4C, PDGFC, PDIA4, PDX1, PDYN, PDZD7, PERM1, PEX12, PEX13, PFDN4, PFKP, PGAP4, PHKA2, PHYHD1, PIAS3, PIEZO1, PIK3R2, PINK1, PITPNM1, PITX1, PKHD1L1, PKNOX2, PLA2G5, PLA2G7, PLAAT1, PLCB1, PLCG1, PLD3, PLD4, PLEC, PLEKHA4, PLEKHN1, PLPPR5, PLXNB3, PMFBP1, PNLIPRP1, PNN, PNOC, POGZ, POLQ, POLR1G, POU2F1, PPARA, PPID, PPIL6, PPM1E, PPP1R11, PPP1R17, PPP1R2, PPP2R5C, PPP3CC, PPP4R3A, PPT2, PRAP1, PRB1, PRDM10, PRDX6, PREB, PRKACA, PRKRA, PRM1, PRMT2IP, PRPF40A, PRPF6, PRPH, PRSS16, PSMA8, PSME3, PSMG2, PTP4A1, PTPDC1, PTTG1, RAB14, RAB17, RAB20, RAB30, RAB35, RAB3D, RAB3IP, RAB9A, RAC2, RANBP2, RAP1B, RAPGEF4, RCCD1, RDX, RECQL5, REEP2, REG1A, RFX2, RFX7, RGL1, RGP1, RGS10, RHOXF1, RIGI, RIPK3, RIPOR2, RLN1, RNASEH1, RND1, RNF10, RNF111, RNF141, RNF144B, RNF149, RNPEP, ROGDI, ROMO1, RPA1, RPP25, RPS11, RPS17, RPS27A, RSBN1, RSPH3, RUVBL1, RWDD2B, RWDD3, S100A5, SAC3D1, SAFB, SAGE1, SAMD4B, SBF2, SCAND1, SCGB1D4, SCGB2A2, SCML2, SCYL1, SDC1, SDHA, SDR16C5, SEC24C, SELE, SEMA6A, SENP1, SEPHS2, SERPINB8, SERTAD3, SETD3, SF3A3, SGPP2, SH3BP4, SH3TC1, SHROOM1, SIAH1, SIPA1L1, SLC10A7, SLC13A3, SLC25A12, SLC25A33, SLC25A36, SLC25A4, SLC25A5, SLC26A11, SLC26A2, SLC28A1, SLC34A2, SLC35D2, SLC35F6, SLC39A10, SLC39A14, SLC43A1, SLC51A, SLC5A5, SLC5A8, SLC6A12, SLC9D1, SMARCA5, SMCP, SMG8, SMOC2, SMUG1, SNAP25, SNRNP25, SNRNP35, SNRPN, SOCS3, SOX4, SP1, SP100, SPACA4, SPAG16, SPAG17, SPAG5, SPANXA1, SPIN2B, SPOCK1, SPOUT1, SPR, SPRING1, SPRR2B, SPRR2D, SPSB2, SRD5A1, SRGAP3, SRSF11, SSC4D, ST3GAL4, ST6GALNAC2, STAR, STARD7, STEAP3, STIM1, STRC, STRN4, SUGCT, SV2A, SYNGAP1, SYNJ2BP, SYT8, TACO1, TALDO1, TATDN3, TBC1D16, TCEAL5, TCF21, TCIM, TCP11, TEC, TERF2IP, TF, TFAP4, TFDP2, TFF3, TFPT, TGIF2, THAP10, THRAP3, TICAM1, TIGD5, TIMP2, TLK1, TLK2, TLR2, TLR3, TM4SF4, TM7SF3, TM9SF2, TMBIM4, TMBIM6, TMC3, TMED10, TMEFF2, TMEM119, TMEM127, TMEM139, TMEM184B, TMEM242, TMEM51, TMEM79, TMEM9B, TMPRSS4, TNPO3, TOR1AIP1, TPPP2, TPRKB, TRAF6, TRAK2, TRAM1, TRAP1, TRIM2, TRIM23, TRIM46, TRIM49, TRIM6, TRIT1, TRPC1, TRPV4, TRUB1, TSBP1, TSC1, TSHZ2, TSPAN19, TSPYL2, TTC22, TTC32, TTC7B, TTLL5, TXNDC11, TXNL1, TXNL4A, TYR, U2AF2, UBL5, UBN1, UBXN8, UCN2, UCP1, UGT8, UNC13B, UQCRQ, URM1, USP15, USP32, USP8, VAMP5, VASP, VDAC1, VEGFC, VIT, VPS11, VSTM1, WDR45B, WDR54, YBX1, YBX3, YIF1A, YPEL5, ZBED3, ZBTB35, ZBTB44, ZC3H3, ZCCHC17, ZFYVE16, ZHX3, ZKSCAN4, ZMYM2, ZMYM5, ZNF121, ZNF157, ZNF175, ZNF208, ZNF213, ZNF222, ZNF26, ZNF395, ZNF415, ZNF416, ZNF433, ZNF443, ZNF461, ZNF507, ZNF527, ZNF548, ZNF563, ZNF606, ZNF646, ZNF688, ZNF746, ZRANB3, ZSCAN26
